Paper: PMC9531660
Gene lists read by software from the paper's tables and supplementary files (Rummagene). Names were converted to human gene symbols, whatever the organism studied; row order is not kept.

Column: 41598_2022_19810_MOESM5_ESM.xlsx-DESeq2_S_fulviventer-GeneName
Genes (87): ABCA3, AKAP5, AMZ2, ATF3, BATF2, BCR, BNC2, BRCC3, CD248, CD2BP2, CDO1, CDYL2, CEP57, CFB, CHST2, CPNE3, CREB1, CRIM1, CRY2, DMTF1, DTX3L, DYNC1H1, ECPAS, EHD4, EHMT2, ELF2, ERVW-1, EXOC5, FBXL7, FHL1, FN1, GBP1, GBP2, GBP4, GBP5, GBP6, GBP7, HERC6, HLX, IFI27, ILF3, INKA1, INTS8, IRF9, IRGM, ISG15, IVNS1ABP, KANK2, KRT8, LAMB2, LCP1, LRCH3, MDFI, MFAP4, MFGE8, MMP2, MOV10, MT-ATP6, MT-CO1, MT-CO2, MT-CO3, MTA2, MUC2, MX1, MX2, MYLK, NEDD4, NLRC5, NTRK2, OAS1, OAS2, OAS3, OCLN, PARP9, PEG3, PER2, PIN4, PKD2, PTGIS, PURA, SCN2A, SELENOP, SHC2, STAT1, STAT2, UBA7, VGLL3

Column: 41598_2022_Article_19810.nxml--Gene
Genes (12): C4BPA, CXCL10, CXCL11, GBP4, HSH2D, IFIT1, IRF9, LY6E, MX2, NLRC5, OAS3, RSAD2
